Gene lists read by software from the paper's tables and supplementary files (Rummagene). Names were converted to human gene symbols, whatever the organism studied; row order is not kept.

Genes (1001): BCL2, FADS2, ETS1, ARID3A, AHR, OLIG3, CEP57, BTBD8, PLD4, KCNIP1, INPP5B, MAS1L, BORCS5, CTLA4, ZNF184, PANX1, BANK1, JADE2, OSMR, TMEM235, ILF3, CDKAL1, HHEX, AFF1, COG6, CHSY1, GTF2H1, CCDC86, NOD2, NPEPPS, TNFSF4, ANKRD16, PVR, MMP10, SAMD12, SH2B3, LEF1, CARD11, PLEKHG5, MXRA5, CUEDC1, FCRL1, KIF21B, SLC7A10, CMC1, SWAP70, ZFHX3, CBFA2T3, PLD2, NACC2, NBDY, CYRIB, TBX6, SLC12A1, SPATS1, ACOXL, MTMR3, MPV17L2, CCNY, CENPC, LCK, DOT1L, VTCN1, ZNF831, ELP3, TTC28, STAB2, TP63, ARHGAP18, ERG, ZNF804B, ZNF774, PHLDB1, CPA4, VANGL2, JMJD1C, MYB, MAF, VCAM1, MAP3K14, SPPL3, NEGR1, CXCL13, NCOA5, ZHX3, KIT, PRICKLE2, UBE2E3, FLOT1, SH3GL2, HS3ST1, TIFA, PDZRN4, PRDM1, PNPT1, RCL1, TNFSF14, KATNAL1, LAMC1, INTS11, CX3CR1, ACTR3B, SALL3, ZC2HC1A, UNK, TLL1, DDAH1, FAS, ENTHD1, CPEB4, TREH, TG, KCP, EXOC3, FAM221B, TBKBP1, PTTG1IP, RMI2, RNASEL, GCKR, IGSF23, NCF4, PFKFB3, MYC, PTGER4, UBASH3A, FOXP1, COL11A1, VAV3, IFNG, CBLB, SEMA5A, NUBPL, SLC44A4, CD48, DGKQ, NTNG2, SRCAP, CXCR5, SKAP2, SATB2, PRPS2, GBA3, RGS10, WWOX, CHD7, CENPU, TYR, DDA1, PDE8B, KLF17, GNA12, RAD51B, HTR3A, HNF4A, FBRSL1, SCAMP2, TPO, ANKRD27, CFAP20DC, CYSLTR2, MGAT5, CSK, SMURF1, ZBTB46, CD2, CPLX1, SNX9, C12orf42, R3HCC1, RNF186, FCRL3, ATG16L1, USP8, DLL4, FAP, THADA, AKAP11, ZMIZ1, IFITM2, PUS10, DHCR7, IL1RAPL1, TRIB1, CCR6, TNPO3, HOXA1, RASGEF1A, VMP1, CLN3, CASTOR1, EPO, LRRC34, INAVA, EMSY, DSE, ITSN2, PHACTR2, HLA-A, PXT1, SFMBT1, ZBTB7B, MFHAS1, TRAT1, JUND, EXTL2, SLC9A8, KLF2, SNX20, FASLG, CD58, CD6, TBC1D1, SULF1, RSPO3, IRF7, IL27, GPR37, KIF27, GRM5, SH3BP2, TNIP2, TNFSF11, PADI4, TCF7, NR1D1, CEBPG, PPP4R3B, GRHL2, MET, SH2D2A, ZNF433, SMYD3, GPR65, STAU1, BIN1, IL26, AKAP13, RORC, DRAP1, LTBR, ICOSLG, MACIR, ILDR1, UBASH3B, C1GALT1, BCL9L, IKZF4, SAE1, C1orf53, UBXN6, DENND1A, TRIM14, CD44, CIITA, P2RY10, TNFSF15, GMDS, TOM1, SPATA13, RGCC, SEZ6L2, HACE1, SLC44A2, NLRC5, ATF1, CD69, PDE4A, AIFM2, CDK4, CTSH, SH3PXD2A, CD40, ARHGEF3, CCL21, IRF4, PRM1, CTNNA3, GRAMD1B, TNKS, ITLN1, BRD2, LIMK2, RAB2A, MED1, PIK3R1, AUH, CNTNAP2, MACROD2, EPPK1, CLNK, PLXNC1, CD86, NFIL3, DKKL1, IFI30, GPR19, SYDE2, ANO6, BACE2, TLR3, MSRA, NR5A2, MST1, KAT2A, EVI5, USP1, ZNF365, IL22RA2, PPIL4, PPARGC1B, MINK1, TSBP1, RPP14, MLANA, SYCP2L, TRIM31, RBFOX1, FCGR2B, ABI3BP, DEF6, BCL2L11, TET2, TOX2, GTF2IRD1, ASAP2, TRIB2, FCRL5, ERBB4, PSMB10, PDCD5, MSI1, ZNF217, CSMD3, OS9, TSHR, DSC1, RUNX1, NCF1, CASP7, LIPG, MAP3K8, FLT3, SOCS6, TRHDE, PTPN11, IL12RB2, NKX2-3, SLC29A3, MC1R, SDF2L1, PRDM16, RASGRP1, SEMA6D, EPS15L1, CASP8, ANTXR2, GPA33, ELMO1, FNIP1, PLAT, KIF5A, ERBB3, TMEM106B, CLDN7, SHROOM3, PRXL2B, CXCR4, MERTK, CD247, ADAM30, GMCL2, ZPBP2, MAPK10, WDFY4, CRTAP, LACC1, MARCHF1, RGS1, CRTC3, MAPK3, FUCA2, MYO5C, ZNF652, AMPH, CREBL2, PHIP, CAMK2G, STN1, NELL1, TNFRSF14, SLC9A3, ZFP36L1, DCTD, ATXN2, NOTCH4, HORMAD1, IFITM3, CCL20, LPP, IRAK1, RABGAP1L, GABRA5, POPDC3, CPXM2, C1QTNF6, RNASEH2C, CALM3, ZC3HAV1, MTHFR, ATP6V1G3, FOXE1, PLA2G2D, TNFRSF1A, MXI1, ITGAL, CDH18, MAML2, TRAF3IP2, HLA-DQA2, TNFRSF11A, CYP24A1, CDH23, COBL, STIM1, PSMB9, ZNF438, PRDX5, RTKN2, LTBP1, CEBPB, TMC2, IGFBP1, FUT2, TASL, C2, PCSK5, RUNX3, HLA-DRB1, MRGPRE, SDK2, TSHZ2, BATF, C1orf52, FADS1, IGF2R, FLI1, PDE3B, CARMIL1, SMIM20, AIF1, RCAN1, SGSM2, HORMAD2, CD200R1, PHACTR3, RBPJ, COPS8, ACOX2, RIPK2, ICA1, AHNAK2, RAVER1, PCNX3, POU3F1, ANKRD55, AFF3, MANBA, TMTC2, IKZF1, JARID2, SLC9B1, ADCY3, TRIM2, GABRR2, GPR78, WSCD1, PRKAB1, NDFIP2, MAZ, CLSTN2, HLA-B, PLCL2, ADCY7, CSF2RB, SORCS2, PARP12, ZNF366, CSMD1, HEATR3, CARD10, GFI1, IL23R, NGRN, SCAF11, OTUD3, ARL15, RHOH, KCNK12, HLA-DQA1, IL10, PREP, SOX8, PDE10A, RRAS2, FAM167B, CD5, CFH, ATXN1, TSLP, VDR, IL7R, POU2AF1, MCTP1, LAMB1, FRMD6, RPS6KB1, IFNGR2, TSFM, TNFSF8, CD226, MYOM2, CERCAM, ETV7, CCL22, ARMC3, ARHGEF10, DIPK1A, PRTN3, MPO, RPL5, HBS1L, SMAD7, MAGEC2, ACTN1, CABP1, TXK, TGIF2LX, FAM241A, ZBTB7C, APIP, ZFP90, IRF8, ACTA2, SOCS1, ANKRD30B, SMARCA4, PARP11, VAV2, WNT9B, STAT4, ACP5, VSTM2B, HDAC9, CDH1, DDX6, DPF3, CALHM6, SH3BP4, NSMCE2, TPD52, SLC1A7, SYK, PTTG1, CDH3, DOK3, ARHGAP27, PRICKLE1, NFIA, CDK2, SLC30A7, IRF1, GSAP, MYBPC3, NCOA2, KLF6, DPP4, TMEM74B, TAGAP, NDFIP1, ATP8B1, ERAP2, LAT2, KDM4B, USP18, CD28, ERGIC1, FCGR2C, PDE4B, SERPINB6, RASSF8, ADO, HLA-C, NR4A3, IFNA17, HUNK, SYT1, NFAT5, ARHGAP26, JAK2, UCK2, ANXA3, CDHR3, TYK2, KDM4C, CNR2, SLC9A9, MSH5, CSF2, ALDH1L1, UBE2L3, ABO, VHL, CLEC16A, SP140, RASGRP3, DNASE1L3, NGF, THEMIS, HDAC7, NAB1, SBK1, CENPO, REL, SLC25A36, KLF12, RGS21, MSC, ACAP1, BATF3, TRIM58, IL12A, CREM, IL17REL, RNF114, MAGI3, DIRAS2, HLA-DQB1, EHF, SUMF1, PADI2, ARHGAP15, PTPN2, CHRND, NOTCH2, EOMES, CNTN6, TRAPPC11, MALT1, PRKCH, CDK5RAP2, CPAMD8, TGFBR3, VSX2, PAPOLG, CDH13, YWHAG, SLC1A2, CYCS, DAP, PTPRC, HDAC11, OR4A15, EDEM3, DEFB1, HLA-DPA1, IQGAP1, MPHOSPH9, ASF1A, TAOK3, IL6R, RSPH3, MRPS23, BCL6, GPR25, ETV3, INTS8, DNMT3A, MAMSTR, TSC22D1, WNT2, NAALADL2, NCKAP5, AHI1, C10orf67, ADAM28, PLGRKT, CCR3, HCK, GIMAP6, BHLHE40, IPCEF1, CCDC12, PTPRO, PTPN22, LZTFL1, TEC, RREB1, FRMD4A, FOSL2, TMEM47, SATB1, CR1L, PTBP3, TCERG1L, NEK6, BCAS1, CDKN1B, IL2RA, SNRPC, EXOC2, LYST, MTF1, DLD, QTMAN, PLCG2, CDK6, COL25A1, SLAMF1, PSMG1, KCNJ3, TPCN2, NCOR2, SFTPD, SOX11, VAMP3, FZD8, KIF1B, RDX, RAP1A, IRGM, NLRP11, SMIM21, FOXP2, KLF3, CCR2, ATG5, NECAB2, PRKCQ, FAM167A, SLC26A3, PXK, SERINC3, DARS1, SLCO6A1, RPS6KA5, ALPK2, LCN6, LBH, IL12B, DENND1B, PGS1, GZMB, B4GALT5, C1QTNF12, LY86, FBLN7, AFMID, CCR4, FUT8, TMEM244, CD80, PITPNM2, ZBTB10, PLCL1, SPMIP7, GATA3, SLC39A11, ZNF629, ST8SIA4, B3GNT2, IRF5, SPRED2, TICAM1, ARID5B, PITX2, ERAP1, TFCP2L1, COL13A1, NADK, PHKG1, TOB2, HIP1, CACNA2D1, SSBP4, LRRK1, CIMAP1B, SMG6, HLA-DRA, SYNGR1, CEPT1, PHRF1, NFKBIE, IL1R2, TLE3, TIMMDC1, MTG1, SMOC2, TRAF3, LPCAT1, EDARADD, HAO1, FOXO3, GHR, SRRM4, TXNDC11, LSP1, SLC15A4, SETD1A, RERE, SVIL, ORMDL3, MAPK1, L3MBTL3, ITGB8, NFKBIA, GGTLC2, GPR35, SIGLEC5, GPC5, IL6, ETV3L, SLC22A12, SLAMF7, IFNGR1, BACH2, PRKG1, TEF, FBN2, SLAMF6, PRR5L, UBAC2, FBXO45, SYVN1, SS18, MAST4, UBE2D1, ATM, F8, GPD2, FYN, SEC61G, BTNL2, SLC7A6OS, ZNF679, CPVL, TMEM86B, KSR1, TNXB, PTPN1, HHAT, PGPEP1, ZNHIT3, CPNE5, FERMT1, CSNK2B, PPP3CA, SLC17A4, PHLDB2, UBE2E2, CAMK4, ARL11, TET3, APOM, MYNN, PTEN, ITPR1, UBE3D, SEMA6A, TBX21, CD83, ZIC1, CBLN2, HGFAC, CLYBL, IRAK1BP1, RCOR1, JAZF1, RASSF2, CPXCR1, SBNO2, CDYL2, MLLT10, WHR1, CLEC2D, UCN, GTF2I, ITGA4, C1QBP, IKBKE, SCN10A, ESPN, SIDT1, RNASET2, IKZF2, IL2RB, FPR2, DDO, RGS14, APOA5, PRKCB, C1D, NOS2, CDH6, BBIP1, PSORS1C1, ELF3, SOX5, BICD1, IL20RA, TNIP3, VWA8, ITGAM, CCDC71, MYO5B, MMEL1, TNFAIP8, EGFL6, GALC, SLC2A4RG, FAM193A, LAMC2, TNIP1, RELN, NUDT12, DRAM1, SFTA2, USP12, SMAD3, IL20RB, MEF2C, GRB2, CHST12, TRIM71, LRRC36, FCGR2A, ZBTB38, SLA, ATP8B2, CCND3, MEFV, PLEKHA1, FKBP5, SERPINB9, TRPM3, AGBL2, IQCB1, IL10RB, GIN1, HLA-DPB1, TERT, SHISA9, DNMT3B, IL18RAP, SERPINA1, RBBP8, GIGYF1, GARIN3, BLTP3A, CSGALNACT2, TNFRSF6B, PARK7, RORA, TAB1, IFIH1, OVOL1, MCL1, CARD9, IRF3, PRSS54, LINGO1, TAB2, SLC6A16, EN1, SLAMF8, JAK1, FOXG1, FCHSD2, ELF1, TRAF1, VTI1A, STAT3, PIK3R5, SHMT1, YDJC, BCL10, BLK, TNFRSF9, PLEK, TNFAIP3, NFKBIZ, REEP3, DOCK10, PHGDH, DSTYK, IKZF3, KLRC4, TNFRSF13B, GCH1, NCF2, APOBEC4
Column: DataSheet_1.xlsx-Table_S4-Unnamed_13
Caption: disease classification (12). The part of EFO relating to autoimmune disease is shown in **Suppl. Table S1**  Click here for additional data file

Genes (348): LAMC1, TEX51, TMEM244, MAD1L1, KSR2, DDX6, CDH2, GOT1, ADAM30, DSE, CNRIP1, HSPB1, KATNAL1, MYT1L, CARD9, ZNF438, HHEX, POP7, IFI30, GRK5, AP5B1, TXNDC11, SYDE2, IKZF2, CIITA, PRSS36, CDHR3, ERG, RASGRP1, PLEK, NOS2, SCAF11, MPO, RNF186, IL22RA2, SRC, TARBP1, ABLIM3, NRIP1, SLC22A5, IFNLR1, SLC2A13, RNF39, MED1, MTAP, C1orf52, MAP3K14, PPARG, FASLG, MAF, AKAP11, N4BP2, SIGLEC6, TAF9B, EHF, LRRC3C, GTF2IRD1, TICAM1, SYVN1, SPMIP7, FSTL4, FCGR3B, CLNK, PRR5L, IL27, SOX8, GRB7, LRRC34, CCR4, SIRPD, KLF3, CDK18, BACH2, TNIP2, LRRC58, PGPEP1, TNFSF4, ST7, RBM17, CBFA2T3, NDFIP1, HIF3A, CALM3, CYP24A1, CIMAP1B, FBXO45, PDGFB, SSBP3, IL1R2, ATF1, PDHX, BATF3, HORMAD1, LIMK1, VANGL2, UBE2L3, RCOR1, CYSLTR2, SPRED2, PTCD2, APOA5, CAMK2G, POFUT1, SRGAP2, ADAD1, GP1BB, DLL4, FUT2, TNFRSF14, PKIA, LIPG, LACC1, SLC25A19, WWOX, INPP1, INAVA, IFFO2, RBX1, IL2RA, FOXL1, RAB44, IL1A, RPP14, CDK12, CD80, VEGFA, PSMB2, TMEM187, CCDC174, PSMB10, HLA-DRB5, BPIFB4, MLN, AZU1, NFKB1, BATF, CARD10, CCDC71, NFATC1, ETS1, PTBP3, CTSH, NFKBIZ, MAGEC2, GIMAP6, IL18RAP, TRIM71, CCRL2, RPL3, PRDX5, RRAS2, DUSP22, SUOX, EMSY, TCERG1L, SLC22A11, IL6, TCP11, DNMT3L, PHTF1, RGCC, RTKN2, CD6, SESN3, C12orf42, CCL21, RNASET2, HORMAD2, TMEM174, TRMT44, RBMS3, PPP1R3B, NUBPL, BCAS1, GLTPD2, TMCO4, UTS2, FAM3A, TLR7, ZNF652, ZPBP2, SLC17A1, CCR2, ZNF629, INSL4, FAP, IL23R, LDHD, BTBD8, NOLC1, TENM3, IRF8, MOCS2, HLA-DQA1, MRGPRE, RPS26, FCGR3A, FMR1, UBASH3B, ZC3H7B, TNFAIP3, NUDT12, VCAM1, CTLA4, PDHB, KCP, CD200R1L, NUP210, IL2, CLEC16A, PCNX3, BCL10, TRAFD1, ZFP36L1, TMEM132C, RALGPS2, SPEF2, NEURL4, ANKS1A, LRRC25, SLC43A3, HBS1L, CD69, C1orf21, MACIR, CPLX1, IQCN, DSC1, GIPC2, PRCC, VDAC1, CXCR4, PLAC8, PLGRKT, MYOM2, B3GNT2, COMMD7, LTBR, CD48, RPS6KA4, IFNAR1, CCL2, TWF1, PHF19, MS4A10, ITSN2, ZCCHC14, RAB23, PPM1G, NXPE1, PLCL1, SLC6A9, ENTHD1, MYL12B, SLC1A7, CTIF, CD86, RUNX3, SAMD5, ARPC2, FUT8, IL7R, ARHGAP26, GNPDA1, IL10RB, NFKBIE, SMIM29, RHOH, IL20RA, LMAN2, PSMA6, FIBP, TNFSF15, RASGEF1A, PDE4A, ITLN1, CARD11, ZNF689, PIK3R1, INSL6, RCBTB1, TULP1, CD28, YDJC, PTX4, IKZF3, COL2A1, UBXN6, KPNB1, SLC6A16, TRIB1, C1QTNF12, OR9H1, SLAMF1, RFC2, ARHGAP18, COPS8, ITPR1, MAPK3, PPBP, C20orf202, CTH, KLF2, GLDC, FOXP2, IFNA14, P2RY10, CEP170B, PTPRH, SPATA31F1, IRF4, CSF2, JDP2, EPPK1, PTPRC, DRAP1, ERRFI1, PLA2G5, HMG20A, KANK4, FCRL3, TRAF1, HS3ST1, EOMES, ABI1, FAM167A, IFNA17, IL12B, IL3, SEC11C, KLF6, AKAP6, ERAP1, ETV3L, RAN, FCHSD2, SIAH3, COMMD10, COG6, GPR35, PRAG1, CXCR2, GAGE1, RAPH1, SERPINB9, IRF5, SLC7A10, SMIM3
Column: DataSheet_1.xlsx-Table_S4-Unnamed_15
Caption: disease classification (12). The part of EFO relating to autoimmune disease is shown in **Suppl. Table S1**  Click here for additional data file

Genes (341): GDF15, P2RY2, SMAD7, HLA-DQA1, TEF, KPNA7, IRAK1, NRXN3, NSL1, IL7R, YDJC, EDEM3, ZNF774, HECTD4, IFNGR2, GATA4, ARHGAP27, RPL3, COL5A1, HHEX, NPAS3, IL1R1, CXCR1, RSBN1, CCDC85B, NAB1, GPBAR1, IKZF1, CCL20, ADO, TRAF3, CEP72, GRHL3, PFKFB3, CLIP2, CD86, PLAU, VWA8, AQP12B, SLC22A11, ZNF697, SLC2A4, ERAP2, CYP24A1, GRP, TELO2, TNFSF15, DARS1, IKZF3, CCL22, POT1, KIF21B, FAM76B, CCDC116, FLI1, FBRSL1, IL10, SEC61G, CCL2, RFT1, SENP1, MANBA, SNAPC4, RHOH, GAS1, PHB1, PGS1, CD83, ELOVL3, ZBTB40, KLHDC8B, ADPRH, ZC2HC1A, CPT2, GFI1, DDX6, FKBP5, TRAF6, LRRIQ4, AFAP1L1, RBM17, CSF2, ETV3, NDFIP1, IFNGR1, TCF7, PPA2, TNFRSF9, JUND, KCTD6, PSMB6, STMND1, FCGR2B, PTGS2, COL13A1, SYNGR1, APOA4, PLEC, PLEK, RASSF2, CASR, MARCHF7, C1orf146, CD69, ZFP36L2, SLC9A8, ZPBP2, CTSS, PRAG1, PCSK5, SRRM4, ST8SIA4, DUSP22, CCDC88B, CXCL5, DDAH1, LBH, GIMAP2, TMEM151B, FCGR2A, EPS15L1, HDGFL2, MARCKS, PTPN1, TNFSF11, MPV17L2, IRAK1BP1, BUD13, MYB, C1orf52, TSPOAP1, OTUD3, IFNAR1, UBE2J2, CD28, TSHZ2, FMR1NB, CUL2, GLB1, NPEPPS, ZFP36L1, DMRTA1, CDK12, LPIN3, SSBP4, FLVCR2, ZC3H13, RFC5, IL1B, TBX1, MROH9, TNKS, PRR14, CD40, SERPINA11, UBASH3B, IKZF4, NUPR1, BATF, SH2D2A, RAD21L1, PPARG, IRGM, SERPINB6, NRBP1, PLA2G2D, FAM194C, CCDC86, GCG, SIPA1, AIRE, IL12RB2, TSGA10IP, BMP2K, RLN2, SCUBE3, CTIF, NEUROD2, KIF3B, CD5, RNF186, EDIL3, CD200R1, EXOC6, IL22RA2, FNDC1, TM2D1, TCP11, GTF2I, TTC33, IRF5, CORO1A, DLD, CTDP1, IRF4, TENT4A, CCNY, TMEM86B, SH3BP4, APIP, TSLP, SPATA31F1, EIF4H, ZPLD1, GSDMA, MFSD6, GPR25, SLC15A4, USP31, RGS14, PRDM1, KEAP1, ASAP2, JAK2, CAPSL, ACSF3, GSDMB, IFIH1, USP1, BPIFA2, ZC3H7A, RASGRF1, NXPE4, RGS10, OVOL1, HOXA13, NCOA1, PRDM8, RBPJ, CD37, ARL11, ABHD16B, NFKBIA, GPR174, NXPE1, SLAMF6, PPP5C, ITGA8, RAD51AP2, SIRPB1, DNMT3B, PRTN3, TM9SF2, ERBB3, PTPN2, ITLN2, NKX2-3, BLK, FSTL1, COL25A1, CD58, FOS, TMEM117, TNPO3, IKBKE, COPB1, NRROS, LINGO1, DCTD, ITGA4, CCL7, LYRM9, NR3C1, SASH1, PRIM2, RGS1, JPH3, FAM20B, XKR6, CEBPA, GRHL2, ADAM28, ETS1, TSEN2, SEMA6A, TPCN2, CDC42EP1, FAM47B, G6PD, PTGIR, ZNF438, RREB1, EXTL2, COQ2, INSL4, PLIN3, C5, CD274, ZFP90, GRAP2, SLC9A4, GHR, SLC39A11, CLEC16A, EXOC2, NOTCH2, TASL, SLAMF7, SH3BP2, LAMC2, OR14A16, CD44, PRRT1, CTSH, TRAM1, SYK, CCR4, SLC22A12, SNRPC, UBR4, CTLA4, P2RY10, CSF2RB, PFDN4, MAMSTR, EOMES, IL2, ICOS, MRPS23, CXCR5, IPMK, TRAF1, TNS1, SYPL1, PTPRC, GAK, LCAT, PXK, YWHAG, TBKBP1, CPNE5, EPO, CPEB4, ACAP1, GPR78, GRB2, TMEM114, TMEM106B, PLD4, HLA-DRB5, NCKAP5L
Column: DataSheet_1.xlsx-Table_S4-Unnamed_16
Caption: disease classification (12). The part of EFO relating to autoimmune disease is shown in **Suppl. Table S1**  Click here for additional data file

Genes (757): TRIM2, MAPK10, IL17REL, IKZF2, BSN, USP18, MACIR, CDKN1B, SH2D2A, PHACTR3, FUT2, FCGR2B, ZNF831, IL10, CLSTN2, IRF5, UBASH3A, PXK, BANK1, GRAMD1B, FAM241A, CASP8, AFF1, FNIP1, TSHR, SPMIP7, INSL6, SYNGR2, RNASET2, PRICKLE2, TRAF3, AIFM2, MAGI3, ADAD1, C1GALT1, SRCAP, MSI1, RORA, NCOA5, ALPK1, ALPK2, CBLB, SLC30A7, BOLL, ICOSLG, CABP1, IPCEF1, TPCN2, SORCS2, ZNF679, RSPO3, STN1, RASGRP1, FCHSD2, ETS1, VTI1A, ESPN, UBE2L3, DARS1, MPV17L2, HACE1, ADAM30, DDX6, SDF2L1, CPA4, LTBR, GNG2, VAV2, IRF1, IKZF3, PER3, BRINP1, INAVA, CPAMD8, HORMAD2, MTG1, CD244, CTNNA3, C1orf141, RUNX1, PTK2B, SEMA6D, GFI1, ANKS1A, CYTH1, TOM1, TRAF1, TMC2, CPVL, ATXN2, ERG, RALY, IL6R, SKAP2, SWAP70, PUSL1, RBBP8, NOD2, BACH2, SLC9B1, AP5B1, CDKAL1, SH3PXD2A, CHD9, VSX2, TNFSF4, TENT4A, KLRG1, RFT1, RAB5B, CD28, TRIM14, SLC1A2, F8, ETV6, NMNAT2, VSTM2B, DDAH1, REL, IL18R1, FANCA, CAMK2A, PRICKLE1, RFX6, SLC15A2, FLACC1, GNA12, ACAD10, RPS6KA5, AGBL2, ARID3A, FRMD4A, GAL3ST2, IQCB1, RASGEF1A, PDE4B, MAZ, IL2RA, LIMK2, SPEF2, CUEDC1, FAM171B, ZNF627, FAM167A, CPXM2, IRAK1, ITGAM, TNFAIP8, ARHGEF3, LBH, ETV7, IL7R, FCRL1, LYST, ARHGAP15, KIT, SPPL3, PADI2, ACAP1, KDM4C, IMPG2, FAM193A, CHRNA1, TMEM179, ELP3, ACO2, CFH, GPSM1, SPIN3, TSC22D1, AHI1, IRF4, FLT3, MALT1, PDCD5, TTC34, CREBL2, TRHDE, LAMC2, REEP3, PHKG1, SBNO2, RNF220, PUS10, UBE2E2, LZTFL1, LRRK1, NADSYN1, RIN3, SLC22A23, MCTP1, KDM4B, FOXP1, SUMF1, PRKCB, UCK2, PXT1, PDE10A, TYR, RABGAP1L, CYP24A1, RTF1, SCN10A, SLIT1, GZMB, SLAIN2, KAT2A, GTF2I, CIMIP7, CSF2RB, PLAT, IFITM2, CRTAP, ZNF76, SAE1, MAGT1, INKA2, LAT2, RAP1A, JAK2, FCRL3, C1QTNF6, JADE2, RPS6KB1, ACOX2, CDH23, MAPK14, CSMD1, NLRC5, DHCR7, STAG1, SCAMP5, BTBD8, DDO, SBSPON, LCP1, RREB1, IL27, HUNK, PHIP, DGKQ, SPRED2, MALRD1, ARL15, TNIP2, CREM, TG, TSLIG3B, C3, TMEM258, IQGAP1, SPDEF, SETD1A, EXOC2, CX3CR1, TERT, SVIL, RGS1, CPNE5, LTBP1, RERE, TOP3A, NCKAP5, ADAM15, CAMK1D, DENND1A, IPMK, OTUD3, EVI5, CDH13, TNFSF14, ZFP90, SULF1, DENND1B, SFMBT1, GPC5, RELN, KCNIP1, SFTPD, RUNX3, LCN6, CCND3, LSP1, CCR3, SGSM2, SLC12A1, NCOR2, IFIH1, HDAC9, IRGM, PHACTR2, PLCL1, ZGPAT, ZSCAN23, MPHOSPH9, PTPRO, SPATA13, TEC, ELMO1, GRB2, DKKL1, HGFAC, HIP1, ETV3, TRAT1, DNMT3A, CPEB4, C17orf67, RTKN2, CBFA2T3, RGS14, SS18, TAOK3, PTPN22, TXNDC11, CD86, RAD51B, DSE, DOT1L, SH2B1, IL1R1, GPR65, NECAB2, PITPNM2, PPARGC1B, MYNN, DPP4, CD247, MST1, MTF1, C1QTNF12, PLD2, TOX2, RAB5C, MGAT5, TSFM, TLR3, DOCK10, FPR1, NEK6, MYO5C, MAML2, ATP8B1, ZFHX3, CHST12, MARCHF1, ATXN1, NOTCH1, TMEM39A, BLK, RBFOX1, ERGIC1, KSR1, RPS20, OVOL1, TMEM151B, FADS2, SAMD12, TRPM3, SUFU, FMN2, PAPOLG, CDH18, CUL1, EGFL6, IKZF1, CXCR5, WNT9B, BLTP1, CARD9, MERTK, SFMBT2, CENPU, RELA, GPA33, INPP5B, TBX6, OAS1, PHLDB1, PANX1, NFKB1, MYBPC3, SHISA9, IRF6, CDK5RAP2, PLA2G4A, NR5A2, PDZRN4, SLAMF7, ALDH2, PPARD, PLA2R1, UBE2B, CIITA, IFITM3, PHF19, FBN2, IRF3, GALNTL6, FOSL2, CCL20, PLAU, TMEM187, PARP12, TNFAIP3, QTMAN, TNFRSF11A, SFTA2, FCRL5, SLC29A3, CD80, AKAP13, GLYAT, TLL1, ATXN2L, CDK6, R3HCC1, TIMMDC1, GALC, FBLN7, FIBP, ZFP36L1, OS9, SMC1B, BBIP1, SLC39A11, NOTCH2, ERAP1, ZNF804B, TMEM235, POU2AF1, SATB2, KIF5A, CYCS, NFAT5, FYN, GIGYF1, MUC22, PDE2A, OR4A15, SH3BP2, VPS37C, PDE8B, MAPK1, ARRB2, RCAN1, APEH, UBAC2, TNIP1, PLCB3, BZW2, SMAD3, PPP3CA, GSDMB, SMARCA4, HDAC7, VAV3, TNFSF15, NT5C2, CENPO, CHD5, GYPC, JMJD1C, ANAPC4, IL23R, ANKRD27, PLD4, STAT2, TUBD1, PARK7, GMDS, GRID2IP, DTNB, CEP43, ZBTB7C, PCSK5, CDYL2, F5, CAMK4, SNX20, TCP11, NFKBIE, CDH3, USP8, DIPK1A, INTS11, TM9SF4, CR1L, EPS15L1, CASP7, YWHAG, ELF1, BCL2, KIF21B, NSMCE2, MANBA, LEF1, FAS, STAT3, ITGAX, CCR6, CSK, ANO6, LSAMP, BACE2, STIM1, CSGALNACT2, RIT1, SYSRN, SLC16A10, SLAMF8, CD6, ITLN1, ZBTB38, MSH2, CLNK, GRM5, ANK2, NEDD4L, PPIL4, C10orf67, IFNGR2, CDC37, L3MBTL3, SP140, SH2B3, PLEKHG5, FAP, KIF1B, COG2, TFCP2L1, THSD7B, DOCK7, TNRC18, RGCC, VANGL2, ASAP1, CAVIN1, TTC33, ZNF689, CLYBL, CELSR3, ERAP2, AHNAK2, CASTOR1, CIT, FERMT1, TNPO3, SMOC2, WWOX, LRRK2, LAMB1, PTPN11, IL19, EDARADD, UBE3D, CERCAM, JAK1, GABRR2, TYK2, SEZ6L2, VTCN1, IL12RB2, TICAM1, IKZF4, PLCG2, MEFV, ARAP1, TNIP3, EEF1AKMT2, NOS2, FAM107A, ILF3, ARMC3, ZBTB46, PTTG1IP, CD40, GTF2IRD1, CHSY1, DNASE1L3, DAP, BLTP3A, CTLA4, KLF12, RORC, MXI1, NELL1, TTC28, TXK, CLEC2D, CDC42EP3, DPH5, ZHX3, ST8SIA4, HTR3A, ZNF366, SMYD3, IGF2R, BICD1, WDFY4, NDFIP1, TET2, VMP1, PLEKHA1, DUSP29, ZC3HAV1, CLEC16A, OSMR, GCH1, COG6, PTPN2, ITPR3, GPR35, CXCL13, DAP3, PRDM1, ANKRD16, SSBP4, PHGDH, ARHGAP4, SOX5, CEPT1, SLC15A4, PTGIR, FLI1, ARID5B, DNMT3B, ERBB3, FOXO3, NLRP11, SLC17A2, TET3, ADCY3, ALDH1L1, PRKG1, PRR5L, THADA, IFI30, MLN, ACOXL, SCAMP2, CD69, SERPINB6, TASL, CHP1, TEF, NCF1, MUC19, ZMIZ1, ICA1, ADAMTSL1, SMTNL2, LPXN, PIK3R5, NFATC1, SIDT1, TNFRSF13B, DAPK2, PRKCQ, IL2RB, DRAM1, AFF3, SYT1, NACC2, JAZF1, CCNY, SUOX, MACROD2, VHL, RPGRIP1L, TMEM86B, MAP3K8, PRPS2, ANKRD55, AIRE, SLC2A4RG, GMCL2, CD58, ATG5, CUL5, FCGR2A, LPP, SLAMF6, CLN3, CYRIB, GPR174, TGFBR3, SYCP2L, MAST4, STAT4, GATA3, XKR6, NXPE1, ACTA2, SLC9A9, TSPAN14, GCKR, ANXA3, RAVER1, GTF2H1, PNPT1, PRDM16, TC2N, EPHB4, SEMA5A, SYNGR1, ZPBP2, LITAF, TMEM116, DPF3, TPD52, POM121C, CD226, ADCY7, NTNG2, IL1RAPL1, LEKR1, BATF, LACC1, SLC44A2, UNK, C16orf96, ABHD8, RASGRP3, NAB1, MECP2, ATP8B2, FARP2, MYO5B, RNASEL, CARMIL1, FBXL19, MINK1, CFAP263, ANTXR2, NCOA2, TBX21, IL18RAP, SLC6A16, PLXNC1, MTHFR, GPR19, PRKCH, TNFRSF1A, NFKBIZ, DEF8, RMI2, SBK1, MET, EIF4H, CCN4, NR1D1, CDC42SE2, RAB2A, TP63, CACNA2D1, SLC9A8
Column: DataSheet_1.xlsx-Table_S4-Unnamed_17
Caption: disease classification (12). The part of EFO relating to autoimmune disease is shown in **Suppl. Table S1**  Click here for additional data file

Genes (268): RNF114, TERT, PLAT, BBIP1, SSBP4, INTS11, USP18, CERCAM, TRIM31, TNIP1, ACAP1, PTTG1, PTPRC, SH2B3, CTNNA3, STAT3, IRAK1, TNFAIP3, DDO, DRAM1, CEPT1, KIT, SMYD3, SLC22A12, NR4A3, NAALADL2, SYNGR1, FASLG, HAO1, ETV3, PRSS54, SBNO2, ARMC3, MYO5C, ETS1, TAOK3, SRRM4, LYST, TRAF3, PRPS2, IFNG, ST8SIA4, ANKRD16, IRF7, C2, LAT2, NCF1, SPRED2, NOTCH4, TASL, CFH, DOT1L, EHF, PSMB9, FCGR2A, CYCS, HLA-DQA1, CNTN6, SPPL3, CABP1, SLC1A7, BIN1, DSTYK, TNPO3, CREBL2, TCF7, TMEM86B, MGAT5, NTNG2, GHR, HIP1, UBAC2, DSE, CD80, TMC2, STAB2, IRF8, DEF6, ZNF184, NBDY, BACH2, SPATS1, PHRF1, ZNF629, LBH, SRCAP, UBE2L3, SLC6A16, IL18RAP, RERE, C1QTNF12, FAP, ARHGAP15, TNFRSF13B, BLK, ELF1, ZFP90, ERBB4, CENPU, ZNF804B, DDX6, STAT4, IFNA17, SLC17A4, SHROOM3, FCRL5, CPNE5, IKBKE, NEGR1, LAMC1, CMC1, EDEM3, IL12RB2, ATXN2, C1QTNF6, CD44, OR4A15, SLC44A4, TNKS, CTLA4, IL6R, BANK1, RASGRP1, SORCS2, ITGAM, GALC, ELF3, APIP, MFHAS1, CSNK2B, NOTCH2, CSK, C10orf67, ETV7, GPR78, RABGAP1L, DARS1, IKZF3, PGPEP1, COL25A1, SNRPC, ACOX2, LEF1, PLD2, SLC12A1, SEC61G, GRB2, HLA-DQB1, IRF1, RSPH3, TPCN2, RASGRP3, DDA1, PCNX3, SFTA2, PARP11, KLF12, STN1, LAMC2, JAK2, FCHSD2, WDFY4, IPCEF1, TIMMDC1, ARID5B, KSR1, RAD51B, KDM4B, PSORS1C1, PDCD5, IRF5, APOBEC4, AHI1, HLA-C, HLA-A, MSH5, RNASEH2C, SBK1, FCGR2C, MSRA, MED1, ARHGAP27, ELP3, STIM1, MTF1, PGS1, SKAP2, TNFSF4, TP63, COPS8, TNIP2, KDM4C, HLA-B, LRRK1, ARID3A, OVOL1, SEZ6L2, DGKQ, TNXB, PLCL1, JAZF1, TAGAP, MYNN, RASSF2, TRAPPC11, IFIH1, DPF3, SLC15A4, GTF2H1, KLF2, ANKRD27, SYT1, BACE2, IL2RA, HLA-DPB1, HLA-DRB1, VANGL2, CLNK, AHNAK2, PRKCB, ATG5, NCOA2, SIGLEC5, CD86, CD58, PRDM1, BCL2L11, HLA-DQA2, GTF2IRD1, KCNJ3, PAPOLG, GATA3, GABRR2, NCF2, SOCS6, CDKN1B, IL10, PTPN22, IL12A, RGS1, IKZF2, BLTP3A, HEATR3, MTG1, LINGO1, FAM193A, CCL22, SCN10A, FNIP1, ICA1, PXK, ATXN1, FBN2, IKZF1, JUND, AFF1, ZNF365, R3HCC1, TET3, ILF3, FBRSL1, CLEC16A, CD226, CDH23, CARMIL1, GPR19, TYK2, SLC29A3
Column: DataSheet_1.xlsx-Table_S10-Unnamed_13
Caption: disease classification (12). The part of EFO relating to autoimmune disease is shown in **Suppl. Table S1**  Click here for additional data file

Genes (95): PTPRH, GLTPD2, SPRED2, CTLA4, TRAFD1, SLC22A11, SRGAP2, TCP11, VANGL2, ZNF629, SMIM29, ENTHD1, TMEM132C, NOLC1, LIMK1, UBASH3B, SIGLEC6, BACH2, PDHX, PLAC8, FASLG, FCHSD2, GLDC, RPP14, FCRL3, IFNA17, SPMIP7, FAM3A, CAMK2G, C12orf42, CLNK, NFATC1, PCNX3, IFNA14, SLC1A7, HMG20A, ZNF689, RFC2, CDH2, RAB23, PPP1R3B, IL2, TARBP1, TLR7, RAB44, TMEM187, IL7R, C1orf21, RAPH1, CIITA, LAMC1, BTBD8, GTF2IRD1, PSMB2, IFNLR1, FCGR3A, CDK18, COPS8, PGPEP1, TEX51, C1QTNF12, TNFSF4, DDX6, CD86, FAM167A, MED1, PKIA, SIRPD, FAP, PHTF1, TRMT44, EHF, NEURL4, ETS1, KSR2, IQCN, VDAC1, YDJC, HLA-DQA1, AP5B1, TNFAIP3, SLC25A19, IRF5, PPARG, ZNF652, IRF8, RCBTB1, RALGPS2, KLF2, FCGR3B, RHOH, PDHB, LRRC25, KCP, RPL3
Column: DataSheet_1.xlsx-Table_S10-Unnamed_15
Caption: disease classification (12). The part of EFO relating to autoimmune disease is shown in **Suppl. Table S1**  Click here for additional data file

Genes (112): EIF4H, XKR6, RBM17, COQ2, TPCN2, ZNF697, SLC15A4, CD28, PRDM8, APIP, TNKS, GRAP2, GTF2I, COL25A1, ICOS, IRF5, CLIP2, GRHL3, RFC5, P2RY2, OVOL1, SNRPC, GRB2, EPS15L1, IL10, SIPA1, FBRSL1, SLC22A11, HLA-DQA1, UBE2J2, SIRPB1, BLK, FLI1, TM9SF2, TNPO3, CLEC16A, PTPRC, GPR78, PGS1, JUND, HECTD4, PLAU, PHB1, SYNGR1, CCL22, IFIH1, LBH, SLC22A12, DARS1, PXK, ZC2HC1A, TASL, SSBP4, SLAMF6, CASR, ELOVL3, G6PD, TCF7, PRRT1, MROH9, TMEM86B, KCTD6, ETS1, EDEM3, ACAP1, CXCR5, FAM20B, RASSF2, NAB1, LINGO1, GHR, CTDP1, CAPSL, SCUBE3, CD40, GDF15, GFI1, ST8SIA4, GATA4, CPNE5, CPT2, C1orf146, PSMB6, DDX6, SRRM4, ZFP90, ADO, CD58, LAMC2, TSEN2, PRR14, IKZF1, ARL11, FCGR2B, DUSP22, GAS1, RSBN1, FCGR2A, PRAG1, BMP2K, IKBKE, ITGA8, HLA-DRB5, CDK12, PRIM2, CD44, IRAK1, ARHGAP27, SEC61G, CCDC116, STMND1, RGS1
Column: DataSheet_1.xlsx-Table_S10-Unnamed_16
Caption: disease classification (12). The part of EFO relating to autoimmune disease is shown in **Suppl. Table S1**  Click here for additional data file

Paper: PMC9388859 (part 1 of 2)
